Source: Rummagene, which extracts columns of genes from supplementary tables. Genes are given as human symbols even where the study used another organism, and not in the table's order.

Genes (640): NEMP1 CMBL SMIM5 PALM2AKAP2 ACER3 STEAP4 DNMT3B LCOR HELLS TBC1D15 HSD3B1 FGD4 DYRK2 NME1 ESAM TLR4 PHYH CD200 STK3 MYLIP ENG MERTK RALGAPA2 BAZ2B S100A8 KANK3 ADORA1 GABRA4 LEPROTL1 HBD OR51E1 SLC2A11 CCNB1 DUSP4 TLR7 TMEM140 AZIN1 PLA2G5 PSG3 EXOC6 TSHZ3 SGMS1 LNX1 CBS ELOVL6 TMC5 PRLR H2AX ERP27 GADD45B HJURP OSMR SCN7A SESTD1 GH2 SEZ6L2 ANKS1A S100A9 PPP1R9A COL4A5 CPEB4 GPR34 ADAM12 NINL SHTN1 P3H4 ENTPD1 IDH2 MDFI GH1 GYS1 SEC14L1 TSC22D3 C3AR1 BOLA3 RHOB MINPP1 GTF2I IP6K3 SOWAHC RHOBTB3 GNG11 CARD16 CFB NR1H3 GINS1 TFPI PAG1 CISH DPT HSD11B2 SOX7 EMP3 ERVW-1 FCGR2B NNAT LDHA RBBP6 RAMP2 GPR155 C21orf91 CENPU UBE2T LAMP3 BCAR3 FLI1 LINGO2 CAPN6 FUT4 KMO TUBB6 PPP1R14C FURIN AMD1 CREBRF CPD ACAT2 OSER1 PPP1R15B FGF13 HOMER1 GRB14 ABLIM3 PLAC1 PDLIM5 ITGA3 ENO1 CCK CSH1 THBD CD274 PRKAR2B PSG5 ANO2 UBE2C CAV1 SPRY4 DSEL PABIR1 CCDC102B HBZ SH3GLB2 UPP1 MSC DEFA1B CYYR1 ETFDH SMTNL2 GIMAP4 GXYLT2 VGLL3 FKBP11 ZNF117 MMD RNASE1 SOS2 FNDC1 GIMAP1 YIPF6 MORN2 CLEC1A ID1 LPL ETS1 FABP5 SLC35D1 MFNG EXPH5 C4BPB CRH CHSY1 ADHFE1 SCML1 XYLT1 APOL3 TP53INP1 GABPA HIGD1B RASA1 CCR7 TMEM64 PDGFB SEMA3G RBP7 TIMP2 RTKN SMAD6 CD5L ADRB1 MTMR4 TLR3 AGTR1 RELL2 SLC19A3 SVEP1 XRN1 CD109 PTPN13 SHCBP1 PTTG1 EBI3 KCNJ2 TMEM176A FAM241A CNGA1 APELA CD59 NAMPT PFKP C14orf132 MAP4K3 HAPLN1 HMGB2 ASNS NR2F1 C7 GBP1 ATXN7 LRRTM2 PRKCZ TCIM SHE SLCO2B1 SACK1H NPFFR2 IFT80 GSTM3 TGFBR1 AURKA MS4A6A RAB3B MMP11 MAPRE3 CSTB DACT2 FASN FAM131A YTHDF3 CD300LG STAT5B EIF5 IGDCC3 NRN1 FCGR2C PPIL1 TREML2 CLIC5 EXOC5 GARRE1 CREBL2 DEPDC1B MSMO1 CDC20 TIMP4 NTAN1 MYO6 SIAH1 PSG2 COL6A3 MAFF SEMA5A SNRNP25 CD46 HSPB8 LRRC70 REEP6 RESF1 KDM7A CD93 PSMG1 SMARCD3 ZNF366 BGN EFHD1 STARD8 MTUS1 HEY1 PTEN GMFG CRISPLD1 KIF2C TFPI2 AGR2 MTHFD2 RAB5A PPDPF SLC41A2 SLC16A4 ZSCAN4 GIMAP8 CRYBG2 DIPK2B ATP1B1 CDK17 BST2 LDLRAD3 TCHH GNE GJA4 SH2D5 GUCY1B1 RIT1 SLC6A8 SH3TC2 ANKRD12 RAB3GAP1 TREM2 TUSC3 SDC1 KLHL23 LRRC36 KIF11 MAP3K8 TRIM59 STK17A CD36 PPM1D SAT2 CALHM5 CLMP P2RY1 ARHGAP17 PHGDH CD24 ZNF468 DOK5 SLC22A11 GJC1 EMP2 ZNF738 MFSD12 PLVAP TMEM176B DKK3 P3H2 TMEM97 STS ANOS1 PLCL2 FCN3 JCAD ANK2 ALPP PSG4 GPAM ADM ORAI2 TRIM25 HDAC5 CYTH3 SERPINB2 MMRN2 TMEM98 GSTO2 RYBP APOBEC3B HACE1 FHL1 MAN1A2 ATP7B TRIM16 MS4A4A DAAM1 CENPE ARHGAP42 NEK7 DHCR24 LNPEP TENT5A TNFSF10 NDUFAF2 IQGAP2 STING1 CSRNP1 CLIP4 IL6 PLAU TMEM100 GNA13 ROBO1 CPM UBE2A HAPSTR1 HCFC2 ALDH2 NRARP CDCA7 ANGPTL4 PELI1 SLC25A15 SLC67A1 PSG7 CEP55 FABP4 IGH FDX1 OAF BPGM FAM47E-STBD1 DCTN4 SLC25A51 CSHL1 CASP1 CHMP2B SYPL1 ADCY4 TGFBR2 EVL FNDC3A CAP2 BCL2L1 BTG2 RPL22L1 MTHFD1 EHD3 PIP5K1B NAP1L3 CYBB HMGA1 ITPRIP JAM2 ACTN1 TTC17 TOP2A DPEP2 FOXM1 DEPP1 TEK MICU3 SLC4A3 AFF1 MFAP3 ARFGEF3 BMP6 PIK3AP1 CDC42EP5 LDOC1 ODC1 FAM162B VEGFA ACACA PAPSS1 GALM RNF146 MT1H C1QA HSPBAP1 C1QC CGGBP1 MDK HSD17B2 KHDRBS3 TPK1 SLC2A1 SMAD7 FRMD3 HACD2 COL5A1 PLA2G2A GLDN INMT SLFN5 CENPW PGCKA1 IDO2 THBS1 ABCG1 RCAN1 PLS1 TBX3 EYA2 ARHGEF37 NECTIN3 PDE8B ABTB3 KNTC1 TRIB2 DBN1 TPPP3 IFIT2 HSD17B1 POU2F3 PAEP ICAM2 PALS1 ERFE CALHM4 MAP1LC3C PCDH12 LURAP1L APOLD1 AMMECR1 RNF145 TMEM74B KPNA2 FABP3 ANKRD13A STX3 B3GNT5 ADGRF5 ARHGEF6 CAVIN2 OLAH MYZAP ALPG COL21A1 LTN1 PIK3C2B KLF2 HECW2 MEOX2 CXCL14 GULP1 TRPC6 CYP19A1 GPI RNASEH2A CHI3L1 MORN3 CORO6 MT1X ANAPC4 PCDH1 GMNN CDH5 LMNB1 NEK2 PROSER1 KIF2A HBE1 RPL10 IER5 SLC38A2 REN C1orf115 ARHGAP26 NSG1 ABCG2 ACVRL1 ENDOU PSG9 SORT1 GDPD5 HIPK3 TRIP13 PCOLCE TNNI2 PSRC1 CHCHD6 CYRIA SCNN1B CENPV MCL1 COBLL1 NDNF TCF21 ADRB2 RASIP1 PDZD2 PSG11 FRAT1 PSG6 ATAD1 IL12RB2 S100P FZD10 MAN1C1 BLM TTLL12 SHANK3 GM2A MAGEA11 STK17B RRAS2 GPM6B COL6A2 H2AJ TMEM154 NDRG2 CD34 PLBD2 MAGEA10 RRAD TMEM150C AHR STRBP CETP FCGR3B AIG1 INAVA PAICS CAV2 ANK3 ASS1 G6PD CDCA2 CRIM1 ARHGAP44 ESRRG RGN APLN RIMS3 CSH2 TIPIN TTK COX4I2 MS4A7 GADD45G KL PECAM1 MT1F CSTA DAPK1 VCAN PEBP1 HS3ST3A1 PSG1 PLEKHA6 COLEC11 SCARB1 SLC24A3 CXCL1 KIAA0232 APLNR TXK GGTA1 BIN2 LIMCH1 CRIP2 FAM13C RDX TMEM158 DAB2 LRRD1 KIF20A WNT2 NRCAM RRM2 MYCT1 S100A12
Column: DataSheet1.xlsx-Table_S1-Unnamed_8
Caption: Click here for additional data file

Genes (12): YWHAG PPP2R1A STAT1 MAP3K1 RB1 NPM1 ACE LYN HBG1 APP FAU ARHGEF11
Column: DataSheet1.xlsx-Table_S4-Unnamed_1
Caption: Click here for additional data file

Genes (14): RBCK1 VCP RBL1 STAT1 YWHAB SRC SMARCA4 FAU NPM1 YWHAG YWHAE HSP90AA1 BRD4 TPM4
Column: DataSheet1.xlsx-Table_S4-Unnamed_2
Caption: Click here for additional data file

Genes (15): RBCK1 UBC RBL2 YWHAE TLN2 H4C1 HSPA5 SIGLEC15 YWHAB ITGA4 STAT1 PFAS CSNK2A1 STAT3 SRC
Column: DataSheet1.xlsx-Table_S4-Unnamed_3
Caption: Click here for additional data file

Genes (15): RBL2 APC H3-3A STAT1 YWHAQ STAT3 UBC HSPA8 HSPA5 SQSTM1 VARS1 TLN2 YWHAE UBB MSN
Column: DataSheet1.xlsx-Table_S4-Unnamed_4
Caption: Click here for additional data file

Genes (16): ARRB2 SQSTM1 STAT1 UBB VARS1 CDK2 RBCK1 TPM3 LILRB1 PTPN3 YWHAB FN1 STAT3 MSN PDE4D ATM
Column: DataSheet1.xlsx-Table_S4-Unnamed_5
Caption: Click here for additional data file

Genes (16): LILRB1 CHRNB1 UBC MSN ISG15 ITGA4 STAT1 TARS1 PTPN4 TLN2 ESR1 YWHAB FN1 STAT3 SFN BRCA1
Column: DataSheet1.xlsx-Table_S4-Unnamed_6
Caption: Click here for additional data file

Genes (14): LSAMP YWHAZ BRCA1 CALM1 FN1 STAT3 RAD23B APP UBC CTNNB1 UBB GRB2 ISG15 YWHAB
Column: DataSheet1.xlsx-Table_S4-Unnamed_7
Caption: Click here for additional data file

Genes (14): RB1 ISG15 STMN4 BRCA1 YWHAZ LILRB2 RAD23B UBC TUBB4B STAT3 APP RNF2 SIRT1 BAG3
Column: DataSheet1.xlsx-Table_S4-Unnamed_8
Caption: Click here for additional data file

Genes (15): PPP2R1A TRIB3 TUBA4A VCAM1 SUMO2 UBB ISG15 RNF2 HSPA4 ESR1 RAD23B YWHAZ EPB41 RB1 YWHAH
Column: DataSheet1.xlsx-Table_S4-Unnamed_9
Caption: Click here for additional data file

Genes (12): FRMPD4 UBC EPB41 RB1 GRB2 YWHAZ TUBA8 CD200R1 CD8A HSPA4 YWHAQ ISG15
Column: DataSheet1.xlsx-Table_S4-Unnamed_10
Caption: Click here for additional data file

Genes (13): ESR1 ELAVL1 SPTB SRPK2 SMARCA4 EPB41 FRMPD4 UBC ARHGEF4 CD4 UBB CDK2 ZFAND4
Column: DataSheet1.xlsx-Table_S4-Unnamed_11
Caption: Click here for additional data file

Genes (13): ZFAND4 CD7 H4C1 YWHAZ YWHAQ ATM UBB EP300 FRMPD4 UBXN2A EZR DIAPH1 BAG3
Column: DataSheet1.xlsx-Table_S4-Unnamed_12
Caption: Click here for additional data file

Genes (12): ARHGEF4 RPL13 FRMPD3 UBC GRB2 FMNL1 SFN TK1 YWHAQ EP300 CALM1 ABI1
Column: DataSheet1.xlsx-Table_S4-Unnamed_13
Caption: Click here for additional data file

Genes (13): GRB2 CD8A NBR1 ARHGEF4 CRK ATM SFN CDK2 UBB TRIB3 APP FRMPD3 SNX31
Column: DataSheet1.xlsx-Table_S4-Unnamed_14
Caption: Click here for additional data file

Genes (13): B2M ABL1 SFN YWHAQ ARHGEF4 ATM BAIAP2L1 PSMD4 MXRA8 SNX31 YWHAG PDCD1 GRB2
Column: DataSheet1.xlsx-Table_S4-Unnamed_15
Caption: Click here for additional data file

Genes (12): YWHAH YWHAE SFN ATM BAIAP2L1 STX6 PDCD1 VSTM2B SAP18 SRC SQSTM1 GRB2
Column: DataSheet1.xlsx-Table_S4-Unnamed_16
Caption: Click here for additional data file

Genes (12): USP48 PLEC PABPC1 VSTM2B DAAM1 FYN CD244 YWHAH B2M PSMD4 VARS1 GSK3B
Column: DataSheet1.xlsx-Table_S4-Unnamed_17
Caption: Click here for additional data file

Genes (10): YWHAB GRB2 GABARAPL2 CD244 USP48 EZR YWHAE B2M EVL IGSF8
Column: DataSheet1.xlsx-Table_S4-Unnamed_18
Caption: Click here for additional data file

Genes (9): CHRNB1 IGSF8 APP ASPSCR1 PXN GABARAPL2 YWHAH YWHAB EZR
Column: DataSheet1.xlsx-Table_S4-Unnamed_19
Caption: Click here for additional data file

Genes (8): PTK2 APP IGSF9 FRMD4B YWHAG DYNC1H1 NCK1 CTNNB1
Column: DataSheet1.xlsx-Table_S4-Unnamed_20
Caption: Click here for additional data file

Genes (8): YWHAG BCAR1 IGSF9 NPLOC4 HBD ISG15 BRCA1 SRC
Column: DataSheet1.xlsx-Table_S4-Unnamed_21
Caption: Click here for additional data file

Genes (9): FERMT2 RCOR1 PFAS ESR1 BRCA1 FRMD1 YWHAG TUBA1A MIPEP
Column: DataSheet1.xlsx-Table_S4-Unnamed_22
Caption: Click here for additional data file

Genes (9): FRMD1 KIR3DS1 MIPEP KALRN APP YWHAE TUBA3C PRKCZ FRMD3
Column: DataSheet1.xlsx-Table_S4-Unnamed_23
Caption: Click here for additional data file

Genes (8): NPLOC4 TUBA1C FRMD3 GRB2 ING5 SPTBN5 YWHAB YWHAE
Column: DataSheet1.xlsx-Table_S4-Unnamed_24
Caption: Click here for additional data file

Genes (9): VARS1 BAIAP2L1 YWHAB PTK2 EP300 IGSF3 SRC FRMD5 EZR
Column: DataSheet1.xlsx-Table_S4-Unnamed_25
Caption: Click here for additional data file

Genes (9): HBM FERMT2 MACF1 YWHAB NPLOC4 YWHAQ FERMT3 BRCA1 IGSF3
Column: DataSheet1.xlsx-Table_S4-Unnamed_26
Caption: Click here for additional data file

Genes (9): FERMT2 RPL13 SFN BRCA1 ARRB2 UBC FRMD6 TARS1 RCOR1
Column: DataSheet1.xlsx-Table_S4-Unnamed_27
Caption: Click here for additional data file

Genes (9): FRMD7 MACF1 ELAVL1 BAG3 CTNNB1 B2M BRCA1 TARS1 PRKCZ
Column: DataSheet1.xlsx-Table_S4-Unnamed_28
Caption: Click here for additional data file

Genes (9): CUL1 YWHAH FRMD8 FASLG HGS THY1 ELAVL1 UBB VARS1
Column: DataSheet1.xlsx-Table_S4-Unnamed_29
Caption: Click here for additional data file

Genes (8): ARRB2 UBC TREM2 GRB2 THY1 EPB41L5 FRMD6 EP300
Column: DataSheet1.xlsx-Table_S4-Unnamed_30
Caption: Click here for additional data file

Genes (8): BAG3 TREM2 YWHAQ FRMD7 EZR NUB1 HAPLN2 BRCA1
Column: DataSheet1.xlsx-Table_S4-Unnamed_31
Caption: Click here for additional data file

Genes (8): FERMT3 PSMD4 HAPLN2 NEDD9 FRMD8 SIRPB2 HBQ1 EPB41L1
Column: DataSheet1.xlsx-Table_S4-Unnamed_32
Caption: Click here for additional data file

Genes (8): SFN SIRPB2 ELAVL1 VPREB3 YWHAQ MACF1 EPB41L2 CD8A
Column: DataSheet1.xlsx-Table_S4-Unnamed_33
Caption: Click here for additional data file

Genes (9): UBD EPB41L3 VCP TUBA1A VPREB3 PSMD4 GRB2 UBFD1 B2M
Column: DataSheet1.xlsx-Table_S4-Unnamed_34
Caption: Click here for additional data file

Genes (9): SPTBN1 UBFD1 BAIAP2L1 EZR YWHAQ EPB41L5 PSMD4 SFN RCC1
Column: DataSheet1.xlsx-Table_S4-Unnamed_35
Caption: Click here for additional data file

Genes (9): SPTA1 YWHAH SFN WASF1 NUB1 MPZL1 FERMT3 YWHAQ EPB41L5
Column: DataSheet1.xlsx-Table_S4-Unnamed_36
Caption: Click here for additional data file

Genes (8): NUB1 BAG6 MPZL1 UBC CTLA4 UBL4B VCP B2M
Column: DataSheet1.xlsx-Table_S4-Unnamed_37
Caption: Click here for additional data file

Genes (8): BAG3 LYN B2M YWHAH EPB41L1 BAG6 VARS1 CTLA4
Column: DataSheet1.xlsx-Table_S4-Unnamed_38
Caption: Click here for additional data file

Genes (7): SCN3B UBFD1 B2M UBB H3-3A UBC EPB41L1
Column: DataSheet1.xlsx-Table_S4-Unnamed_39
Caption: Click here for additional data file

Genes (7): TMUB2 SCN3B ERBB2 UBC EPB41L5 YWHAH UBB
Column: DataSheet1.xlsx-Table_S4-Unnamed_40
Caption: Click here for additional data file

Genes (7): LILRB1 ICOS EP300 NUB1 EPB41L2 YWHAH UBB
Column: DataSheet1.xlsx-Table_S4-Unnamed_41
Caption: Click here for additional data file

Genes (7): EPB41L2 MPZL3 ICOS BAG6 EPB41L3 CAPN2 FN1
Column: DataSheet1.xlsx-Table_S4-Unnamed_42
Caption: Click here for additional data file

Genes (6): STX3 EPB41L3 MPZL3 TMUB1 EPB41L1 UBD
Column: DataSheet1.xlsx-Table_S4-Unnamed_43
Caption: Click here for additional data file

Genes (6): SPTAN1 NFATC2IP STAT1 UBD BRAF UBC
Column: DataSheet1.xlsx-Table_S4-Unnamed_44
Caption: Click here for additional data file

Genes (7): SPTBN1 STAT3 NFATC2IP STAT1 GMIP UBL4B BAG3
Column: DataSheet1.xlsx-Table_S4-Unnamed_45
Caption: Click here for additional data file

Genes (6): ESR1 LYN STAT3 UBB UBL4B ARHGEF4
Column: DataSheet1.xlsx-Table_S4-Unnamed_46
Caption: Click here for additional data file

Genes (6): YWHAZ EPB41L3 HSPA5 ESR1 LYN ATM
Column: DataSheet1.xlsx-Table_S4-Unnamed_47
Caption: Click here for additional data file

Genes (6): PABPC1 UBD MSN ACE2 HSPA5 YWHAZ
Column: DataSheet1.xlsx-Table_S4-Unnamed_48
Caption: Click here for additional data file

Genes (6): TMUB2 NFATC2IP CD8B ACE2 SDE2 MSN
Column: DataSheet1.xlsx-Table_S4-Unnamed_49
Caption: Click here for additional data file

Genes (6): UBXN1 CD8A TMUB2 CD8B FN1 SFN
Column: DataSheet1.xlsx-Table_S4-Unnamed_50
Caption: Click here for additional data file

Genes (6): FN1 TMUB1 SPTBN5 GRB2 CD8A UBL4B
Column: DataSheet1.xlsx-Table_S4-Unnamed_51
Caption: Click here for additional data file

Genes (6): PAICS BRCA1 RAD23B TMUB1 GRB2 SCN2B
Column: DataSheet1.xlsx-Table_S4-Unnamed_52
Caption: Click here for additional data file

Genes (6): SCN2B EZR ITGA4 HSPA4 NEDD9 RAD23B
Column: DataSheet1.xlsx-Table_S4-Unnamed_53
Caption: Click here for additional data file

Genes (6): HSPA4 BRAF EZR NEDD8 MSN SRC
Column: DataSheet1.xlsx-Table_S4-Unnamed_54
Caption: Click here for additional data file

Genes (6): TMUB2 SPTA1 FLT1 SRC BRAF RAD23A
Column: DataSheet1.xlsx-Table_S4-Unnamed_55
Caption: Click here for additional data file

Genes (6): FLT1 PFAS PTPN14 LILRB1 ATXN3 RAD23A
Column: DataSheet1.xlsx-Table_S4-Unnamed_56
Caption: Click here for additional data file

Genes (6): PTPN14 KIR3DS1 FN1 SNX1 SPTB PFAS
Column: DataSheet1.xlsx-Table_S4-Unnamed_57
Caption: Click here for additional data file

Genes (6): SPTB UIMC1 KIR3DS1 NCAN RBL1 TMUB1
Column: DataSheet1.xlsx-Table_S4-Unnamed_58
Caption: Click here for additional data file

Genes (6): RBL1 RBL2 EPS15 NCAN RAD23B TTN
Column: DataSheet1.xlsx-Table_S4-Unnamed_59
Caption: Click here for additional data file

Genes (6): RBL2 UBQLNL TTN RPS27A BRAF CD79B
Column: DataSheet1.xlsx-Table_S4-Unnamed_60
Caption: Click here for additional data file

Genes (6): NF2 CD79B SPTBN1 BAG3 UBQLNL RAD23A
Column: DataSheet1.xlsx-Table_S4-Unnamed_61
Caption: Click here for additional data file

Genes (6): NF2 BAG3 EP300 PTPN14 SDE2 SPTBN2
Column: DataSheet1.xlsx-Table_S4-Unnamed_62
Caption: Click here for additional data file

Genes (6): EP300 BCAR1 UBXN6 SDE2 RBL1 SIRPA
Column: DataSheet1.xlsx-Table_S4-Unnamed_63
Caption: Click here for additional data file

Genes (5): SIRPA STAT1 SPTBN5 BCAR1 RBL2
Column: DataSheet1.xlsx-Table_S4-Unnamed_64
Caption: Click here for additional data file

Genes (5): PTPN21 SPTBN5 CSNK2A1 GPA33 UBQLNL
Column: DataSheet1.xlsx-Table_S4-Unnamed_65
Caption: Click here for additional data file

Genes (6): STAT3 ARHGEF4 GPA33 NEDD8 VSIG4 PTPN21
Column: DataSheet1.xlsx-Table_S4-Unnamed_66
Caption: Click here for additional data file

Genes (5): SFN NF2 SPTA1 NEDD8 VSIG4
Column: DataSheet1.xlsx-Table_S4-Unnamed_67
Caption: Click here for additional data file

Genes (6): SHARPIN XIAP MYH9 SFN SIRPD SPTA1
Column: DataSheet1.xlsx-Table_S4-Unnamed_68
Caption: Click here for additional data file

Genes (6): SHARPIN ATM DDI2 SIRPD NBR1 NPTN
Column: DataSheet1.xlsx-Table_S4-Unnamed_69
Caption: Click here for additional data file

Genes (6): SF3A1 DDI2 NPTN SDE2 CD200R1L DDI1
Column: DataSheet1.xlsx-Table_S4-Unnamed_70
Caption: Click here for additional data file

Genes (6): TK1 UBXN1 DYNC1H1 DDI1 CD200R1L VSTM4
Column: DataSheet1.xlsx-Table_S4-Unnamed_71
Caption: Click here for additional data file

Genes (5): ANKUB1 YWHAG VSTM4 TK1 PFAS
Column: DataSheet1.xlsx-Table_S4-Unnamed_72
Caption: Click here for additional data file

Genes (5): DDI2 USP15 EP300 WRN SF3A1
Column: DataSheet1.xlsx-Table_S4-Unnamed_82
Caption: Click here for additional data file

Genes (5): XPO6 YWHAQ USP15 PFAS EP300
Column: DataSheet1.xlsx-Table_S4-Unnamed_83
Caption: Click here for additional data file

Genes (5): DDI1 FAF1 XPO6 PFAS UBTD2
Column: DataSheet1.xlsx-Table_S4-Unnamed_84
Caption: Click here for additional data file

Genes (5): DMD EPS15 FAF1 UBTD2 USP11
Column: DataSheet1.xlsx-Table_S4-Unnamed_85
Caption: Click here for additional data file

Genes (5): UBL5 ING4 YWHAZ TPM4 HBE1
Column: DataSheet1.xlsx-Table_S4-Unnamed_92
Caption: Click here for additional data file

Genes (5): NBR1 TPM4 EPB41L4A TPM3 ING4
Column: DataSheet1.xlsx-Table_S4-Unnamed_93
Caption: Click here for additional data file

Genes (5): SUMO2 EPB41L4A VCAM1 TPM3 UBA52
Column: DataSheet1.xlsx-Table_S4-Unnamed_94
Caption: Click here for additional data file

Genes (5): SUMO2 IQUB VCAM1 SF3A1 GRIN1
Column: DataSheet1.xlsx-Table_S4-Unnamed_95
Caption: Click here for additional data file

Genes (5): EP300 GRIN1 USP15 IQUB ABI1
Column: DataSheet1.xlsx-Table_S4-Unnamed_96
Caption: Click here for additional data file

Genes (5): EP300 ABI1 FAU SRC XPO6
Column: DataSheet1.xlsx-Table_S4-Unnamed_97
Caption: Click here for additional data file

Genes (5): UBE2K FAF1 FAU SUMO3 XPO6
Column: DataSheet1.xlsx-Table_S4-Unnamed_98
Caption: Click here for additional data file

Genes (5): SUMO3 SQSTM1 USP11 UBQLN2 UBE2K
Column: DataSheet1.xlsx-Table_S4-Unnamed_99
Caption: Click here for additional data file

Genes (5): PTPN3 UBTD2 UBQLN2 SQSTM1 UHRF2
Column: DataSheet1.xlsx-Table_S4-Unnamed_100
Caption: Click here for additional data file

Genes (5): UBTD2 PTPN3 UHRF1 UBQLN1 PTPN4
Column: DataSheet1.xlsx-Table_S4-Unnamed_101
Caption: Click here for additional data file

Genes (5): UBQLN1 TRIM28 HERPUD1 ZFAND4 PTPN4
Column: DataSheet1.xlsx-Table_S4-Unnamed_102
Caption: Click here for additional data file

Genes (5): FYN TRIM28 ZFAND4 OASL UBE2D3
Column: DataSheet1.xlsx-Table_S4-Unnamed_103
Caption: Click here for additional data file

Genes (5): HERPUD2 FYN UBXN2A UBE2D3 UBQLN4
Column: DataSheet1.xlsx-Table_S4-Unnamed_104
Caption: Click here for additional data file

Genes (5): UBL5 NCK1 UBE2D1 UBXN2A UBQLN4
Column: DataSheet1.xlsx-Table_S4-Unnamed_105
Caption: Click here for additional data file

Genes (5): NCK1 UBTD1 UBE2D1 EPB41L4A UBE2D2
Column: DataSheet1.xlsx-Table_S4-Unnamed_106
Caption: Click here for additional data file

Genes (5): UBQLN3 SUMO2 UBTD1 ASAP2 UBE2D2
Column: DataSheet1.xlsx-Table_S4-Unnamed_107
Caption: Click here for additional data file

Genes (5): UBQLN3 EGFR SUMO1 JAK2 ASAP2
Column: DataSheet1.xlsx-Table_S4-Unnamed_108
Caption: Click here for additional data file

Genes (6): SMAD3 NDUFA9 APP YWHAG ANXA2 SRC
Column: DataSheet1.xlsx-Table_S5-Unnamed_1
Caption: Click here for additional data file

Genes (6): YWHAE BAG3 HSP90AA1 NPM1 YWHAG CDKN2A
Column: DataSheet1.xlsx-Table_S5-Unnamed_2
Caption: Click here for additional data file

Genes (6): YWHAG NPM1 H3-5 YWHAB STAT1 PAICS
Column: DataSheet1.xlsx-Table_S5-Unnamed_3
Caption: Click here for additional data file

Genes (7): STAT1 ITGA4 HSPA5 STAT3 YWHAQ SRC CTNNB1
Column: DataSheet1.xlsx-Table_S5-Unnamed_4
Caption: Click here for additional data file

Genes (8): BRCA1 ITGA4 H3-3A HSPA8 GRB2 HSPA5 SFN YWHAE
Column: DataSheet1.xlsx-Table_S5-Unnamed_5
Caption: Click here for additional data file

Genes (6): YWHAZ MSN STAT3 CSNK2A1 HSPA8 STAT1
Column: DataSheet1.xlsx-Table_S5-Unnamed_6
Caption: Click here for additional data file

Genes (6): HSPA8 STAT3 COQ7 YWHAH YWHAB MSN
Column: DataSheet1.xlsx-Table_S5-Unnamed_7
Caption: Click here for additional data file

Genes (5): MSN STAT3 YWHAQ AMBP ANXA11
Column: DataSheet1.xlsx-Table_S5-Unnamed_8
Caption: Click here for additional data file

Genes (6): SFN YWHAZ FN1 HSPA4 ANXA11 LILRB1
Column: DataSheet1.xlsx-Table_S5-Unnamed_9
Caption: Click here for additional data file

Genes (5): FN1 DNM1 GRB2 TAP1 RAD23B
Column: DataSheet1.xlsx-Table_S5-Unnamed_10
Caption: Click here for additional data file

Genes (6): HBM LILRB2 HSPA4 ESR1 TAP1 SPTAN1
Column: DataSheet1.xlsx-Table_S5-Unnamed_11
Caption: Click here for additional data file

Genes (6): BAG3 YWHAZ NFKB1 YWHAH ESR1 VCAM1
Column: DataSheet1.xlsx-Table_S5-Unnamed_12
Caption: Click here for additional data file

Genes (6): TP53 GMIP YWHAZ H2BC21 SMARCA5 YWHAQ
Column: DataSheet1.xlsx-Table_S5-Unnamed_13
Caption: Click here for additional data file

Genes (6): CD8B NFKB1 ARHGEF4 HBQ1 GRIN3A SPINT2
Column: DataSheet1.xlsx-Table_S5-Unnamed_14
Caption: Click here for additional data file

Genes (6): H2BC21 H4C1 HBQ1 CD8A ATM ARHGEF4
Column: DataSheet1.xlsx-Table_S5-Unnamed_15
Caption: Click here for additional data file

Genes (5): APP GRIN3A GRB2 ARHGEF4 ATM
Column: DataSheet1.xlsx-Table_S5-Unnamed_16
Caption: Click here for additional data file

Genes (5): DNMBP SFN PSME2 GRB2 VARS1
Column: DataSheet1.xlsx-Table_S5-Unnamed_17
Caption: Click here for additional data file

Genes (6): SQSTM1 ATM YWHAH CTNNB1 GRB2 CDK2
Column: DataSheet1.xlsx-Table_S5-Unnamed_18
Caption: Click here for additional data file

Genes (5): PPFIA4 ILK APP BIRC2 PSME3
Column: DataSheet1.xlsx-Table_S5-Unnamed_19
Caption: Click here for additional data file

Genes (5): YWHAG CUL3 MXRA8 YWHAH BIRC3
Column: DataSheet1.xlsx-Table_S5-Unnamed_20
Caption: Click here for additional data file

Genes (10): PRKCZ HBE1 EVL PAICS HBD TREM2 DAAM1 STX3 FRMD3 STK3
Column: DataSheet1.xlsx-Table_S6-Unnamed_2
Caption: Click here for additional data file

Genes (21): CTSV CTSW CTSG CTSK CTSB CTSS ANPEP CTSZ CTSD CTSC DPP4 CTSE CTSH TMPRSS2 CTSL CTSF CTSO ST6GAL1 CTSA ACE2 ST3GAL4
Column: DataSheet1.xlsx-Table_S8-Supplementary_table_8_Human-SARs_Interactome_based_on_literature
Caption: Click here for additional data file

Genes (5): DPP4 ACE2 DPP6 FAP DPP10
Column: DataSheet1.xlsx-Table_S8-Unnamed_2
Caption: Click here for additional data file

Paper: PMC8606885
